Gene lists read by software from the paper's tables and supplementary files (Rummagene). Names were converted to human gene symbols, whatever the organism studied; row order is not kept.

Genes (48): ADAM11, ADAM32, ALDH3A1, ANPEP, BATF3, BDH1, BMP2, CCDC74B, CLDN23, COL3A1, CRPPA, CTSV, DDN, DPF1, DUSP2, ENTPD2, FBXO27, FNDC10, GPR68, HSD11B2, IGFN1, IL32, IL7R, LARGE2, MESP1, MFSD2A, MMD, MROH6, NAAA, PI3, PLAT, POF1B, RDM1, SARM1, SCUBE3, SECTM1, SELENOW, SESN2, SH2D2A, SLC29A1, SOX6, SPTLC3, ST8SIA5, TCF19, TP53INP2, TSPAN33, ZDHHC23, ZNF488
Column: 12967_2023_4132_MOESM4_ESM.xlsx-PC-3-GeneName; 12967_2023_4132_MOESM4_ESM.xlsx-DU145-GeneName
Caption: A total of 58 differentially expressed genes (DEGs) were identified in both PC-3 and DU1**4**  Additional file 4: The 58 differentially expressed genes (DEGs) were screened and regulated in both PC-3 and DU145 cells after transfected circEPHA3 lentivirus

Genes (49): ADAM11, ADAM32, ALDH3A1, ANPEP, BATF3, BDH1, BMP2, CCDC74B, CLDN23, COL3A1, CRPPA, CTSV, DDN, DPF1, DUSP2, ENTPD2, FBXO27, FNDC10, GPR68, HSD11B2, IGFN1, IL32, IL7R, LARGE2, LOC124904411, MESP1, MFSD2A, MMD, MROH6, NAAA, PI3, PLAT, POF1B, RDM1, SARM1, SCUBE3, SECTM1, SELENOW, SESN2, SH2D2A, SLC29A1, SOX6, SPTLC3, ST8SIA5, TCF19, TP53INP2, TSPAN33, ZDHHC23, ZNF488
Column: 12967_2023_4132_MOESM4_ESM.xlsx-PC-3-EnsemblID; 12967_2023_4132_MOESM4_ESM.xlsx-DU145-EnsemblID

Paper: PMC10148471
